Paper: PMC9994754
Gene lists read by software from the paper's tables and supplementary files (Rummagene). Names were converted to human gene symbols, whatever the organism studied; row order is not kept.

Column: pone.0281059.s003.docx-0-Gene
Caption: a fold change [20]. The primer sequences utilized in this study are listed in **S2 Table**  List of primer sequences used for qPCR in this study.(DOCX)  Click here for additional data file
Genes (11): ATF4, GATA1, KLF1, GATA2, ACTB, BCL11A, SCN2A, HBS1L, MYB, ZBTB7A, HBB
